Paper: PMC4309661
Source: Rummagene, which extracts columns of genes from supplementary tables. Genes are given as human symbols even where the study used another organism, and not in the table's order.

Column: v1.xml-Table_1-CpG_islands_of_genes
Genes (15): PSMD10 ECEL1 BMP3 TFPI2 PTPRT ZNF382 KCNH1 SRF BNIP3 HOXD10 GFRA1 CDKN2A SIGIRR ELK1 TBX5
